Paper: PMC11667065
Gene lists read by software from the paper's tables and supplementary files (Rummagene). Names were converted to human gene symbols, whatever the organism studied; row order is not kept.

Column: mmc2.xlsx-Table_S1_Up-regulated_genes_up-Unnamed_1
Genes (146): PLCL1 SPTLC3 LRRC19 TMEM72 BAHCC1 ZNF514 PDZK1 DZIP1 CSPG5 PCSK1N PBLD ARHGAP18 TSPYL4 TLR5 PDK3 MPZL2 DNAJB5 PKHD1 ZSWIM5 AP4E1 IFT74 SGK2 IRX5 CARMIL2 FOXC1 SLC4A4 MSH5 PTPRN BTNL9 TMEM45A TNFSF10 PPP1R1B CCDC80 HSF4 HSD11B2 FAAH PPP1R1A PALM2AKAP2 GPR155 RORC P4HA1 TTC21B CX3CL1 PLEKHB1 PLEKHH1 DOP1A ENOX2 NQO1 PFKFB4 DRC4 SERPINF2 FAM149A PRRG4 KBTBD11 AKTIP ASB9 ARMH4 ADAMTS15 B3GNT4 TJP3 CREBRF ISM2 AKR1C1 AKR1C2 KIF12 LDHD POLH SMTNL2 GLYCTK TLE2 MAMDC2 TRIM7 CHD9NB NDRG1 CCSAP IMPA2 NUDT2 ENTPD5 PAPPA2 GJB1 ALDH1A1 SST BNIP3 TEKT4 HOGA1 IRX3 TMT1A HGD EFHD1 NOL3 ARHGAP44 PLOD2 PLEKHG4B PDGFB PRSS35 SEMA4D DDC TMEM252 LIFR C5 NME4 TENM4 MEIOC AIF1L CLK4 SEMA3B SORT1 CAAP1 AGL REV3L ADAMTS1 FNDC10 GLIS3 BEND7 SLC6A13 ARLN PRODH2 IRX6 PHF7 SMIM24 CYS1 POU5F1 CEP162 DAPK1 GAL3ST1 PPFIA4 VPS37D PTGER3 SPNS2 GLCCI1 ECHDC2 VASH1 PIP5K1B PRKAR2B ZNF292 ADCY5 GYG2 MGAT4A RIMKLA ATP1A2 NTN4 LRRC36 SCAI SERPINA6 NEDD9 WDR72

Column: mmc2.xlsx-Table_S1_Up-regulated_genes_up-Unnamed_8
Genes (145): P4HA1 PRRG4 AGL PIP5K1B MGAT4A SLC4A4 NEDD9 PBLD GPR155 DNAJB5 MPZL2 SCAI NOL3 AP4E1 ARLN DZIP1 LRRC36 CARMIL2 PLEKHG4B LRRC19 KBTBD11 HGD BEND7 PLCL1 B3GNT4 PCSK1N PALM2AKAP2 PFKFB4 ENOX2 DOP1A POLH PRKAR2B IMPA2 HSF4 NTN4 ECHDC2 FAAH HSD11B2 GYG2 ZSWIM5 POU5F1 ADAMTS1 SMTNL2 ARHGAP18 BNIP3 HOGA1 VPS37D PLEKHH1 ZNF292 TLE2 TSPYL4 AIF1L PPP1R1A FNDC10 TENM4 PRODH2 PTGER3 DRC4 PRSS35 CSPG5 NDRG1 SEMA3B PTPRN ASB9 AKTIP CCDC80 TMEM252 CYS1 IFT74 AKR1C1 ISM2 ARHGAP44 EFHD1 FAM149A RIMKLA SEMA4D MSH5 VASH1 NQO1 ARMH4 SERPINF2 SLC6A13 DAPK1 TMEM72 MEIOC REV3L CEP162 SST TRIM7 FOXC1 CCSAP ADCY5 IRX6 WDR72 PPFIA4 LIFR KIF12 PAPPA2 ADAMTS15 GLCCI1 NME4 PLOD2 CX3CL1 TMEM45A AKR1C2 MAMDC2 BTNL9 SORT1 DDC TNFSF10 GLIS3 PDZK1 PHF7 NUDT2 TTC21B PDK3 LDHD SPTLC3 ATP1A2 C5 PDGFB SERPINA6 SMIM24 PKHD1 CLK4 TMT1A ENTPD5 ALDH1A1 TLR5 GAL3ST1 IRX3 IRX5 PPP1R1B PLEKHB1 GLYCTK SPNS2 RORC TJP3 CAAP1 SGK2 BAHCC1 ZNF514 CREBRF GJB1 TEKT4

Column: mmc3.xlsx-Table_S2_Down-regulated_genes-Unnamed_1; mmc3.xlsx-Table_S2_Down-regulated_genes-Unnamed_8
Genes (203): SMOX ZNF853 ACSS2 ACER3 CFH JUNB CADM1 ZNF114 ARL4C PDZRN3 PRNP TMEM147 TMCC3 MYO1D MFGE8 SH3KBP1 CACNA2D3 PSD3 HMOX1 PLK2 ID3 PKP2 TSPAN15 CD44 FGF18 STRA6 DUSP23 SYT13 BIRC3 PRODH DPYD CPM THSD4 FBLN7 SAMD11 ID1 ITGA3 CTSH PRAG1 TRIM2 KCTD12 LIF ROBO2 SH3GL3 TGFA HAPLN3 DNM3 EFNA5 TGM2 NR3C1 SEMA4A KCNN4 AXL PIK3AP1 MATN3 AJAP1 SLC26A2 PRDM8 PPFIBP2 PMAIP1 LY6K TNC VDR FOSL1 EEPD1 ANTXR2 SPRY4 TRNP1 TFPI2 EPHA2 SLC43A1 IRS1 DSCAML1 CYP1A1 PREX1 HR ANKRD1 NELL2 ADCY9 DUSP5 SORBS1 RELB KLHL13 SYNJ2 CHD7 SLC39A14 SHISA2 THRB PPP1R14C BMP6 CTTNBP2 DLX1 CCNJL FZD8 CYP2S1 HEG1 SH3RF3 FABP5 ID4 FAM167A ZC3H12A B4GALNT3 KCNJ2 ATOH8 CSF1 ENC1 ABLIM3 PHLDA1 CDK6 WNT10A IRAK2 GJA1 ID2 CRYBG2 FHL3 ZBED2 MALL IL15RA GDPD5 LAPTM5 ERRFI1 EGR1 ST6GALNAC4 NAV2 CYP2B6 SPRED3 UPK3B ATOX1 CHAC1 TGFB1 ACTL8 SH3TC2 MEST NLRP2 PLAU RND3 SIGLEC15 KCNK3 TBC1D16 FXYD5 NOS1 MMP7 MST1R LAMB3 SORL1 TRIM55 TM4SF18 SELENOW LSM1 CCNE1 TM4SF1 CDCP1 STMN3 EMP1 SGK1 PGF GALNT10 MAP3K14 MAP3K5 MELTF PHLDA2 KLHL29 MTSS1 RHOB KHDRBS3 FBN2 PROCR DOC2B GDA PLXND1 GADD45B NFE2L3 SLC20A1 SLC1A5 TMEM38A SOCS2 SERPINE1 HIVEP2 GRB10 ACAT2 PRRX2 TNFRSF10B SOX17 CCN1 SMAGP EHD2 PSEN2 WNT7A COL12A1 NES FHL2 STC1 NFKB2 TM4SF4 APOL1 ABCC3 ITGA2 SHH SERPINB8 KCNMA1 CCNA1 MERTK FOXC2

Column: mmc4.xlsx-Table_S3_Up-regulated_genes_up-Unnamed_1
Genes (412): LRRK1 FAM184A EPHB2 TLN2 ZNF69 GALNT12 SHANK3 PCDH9 GNB4 TM4SF4 GPRC5B FHL1 GJC1 RELL1 PMP22 ODAD2 MAPKAPK3 RORA KLF6 SH3PXD2A KCNK3 TNC GRK3 BDNF CD22 CABP1 DLX1 RELN COG8 ZNF114 FAM81A C11orf68 ZNF528 ROBO3 B4GALNT3 MAMLD1 PLAU GPC3 COL4A4 CCNE1 SYCP2 TEDC2 TUNAR CATSPER1 DLX5 B3GLCT TMOD1 CALD1 PGF SERTAD2 SVIL NRG1 PDE3B EHD2 DAPK1 ZNF234 IGFBP2 NPTXR RTN4R IGF2BP2 PADI3 ERLN BCAS4 B4GALT5 COL4A3 BNC2 PKD1L2 TYRO3 MPDU1 AHNAK2 NME4 PRDM11 ISCA2 GALNS AFAP1L2 CERS4 ABTB2 GLRB MYH3 SHPK CSF2RA ZNF385D FAM111B ABLIM3 AJAP1 TMEM178B CD9 SLC5A3 ATP10A LRRC8C TGFB1I1 CSRP2 FSTL1 INPP1 GLDC NTHL1 TAGLN ARRB1 EFNB2 BCKDK PAPSS2 HACD1 EML1 GATD1 TMEM54 CAMK4 ANXA3 GDF11 HSPH1 DGKH SNX25 EHHADH FEN1 RAB3B THBS1 FBLN1 ZNF853 SHQ1 ARHGAP31 MYLK KIF26B ANTXR2 LDLRAD3 RRAS2 FAM167A LIMS2 GJB3 PGBD5 SLC16A3 ZNRD2 LOXL2 HSPA2 CD44 ENTREP2 SIRPB1 PADI1 FHOD3 CDCA5 CSF1 APBB1 NGFR POLA2 DDIAS COTL1 KCNMA1 EOGT AK7 LGALS3BP ASPNAT TUBA1A ALDH5A1 ZNF816 FANCA PCOLCE2 PPM1L PNMA2 RAB31 FLNC MND1 NID2 PREX2 PLEK2 FMNL1 TLL2 PLAG1 ANO5 CADM1 AFAP1L1 DHRS2 SPATA33 SCARA3 CXCL14 DDB2 FXYD6 FANCF LHFPL6 TMEM223 SH2D5 VILL FSCN1 DCBLD2 TUBB2A FOXL1 C12orf56 KATNB1 MPHOSPH6 AXL LTBP1 FZD4 ADORA2B ITGB3 ARHGAP32 COL12A1 FGF12 LRRN4 MTFR2 PAQR4 CHST6 GREB1 PLAUR PACS1 SERPINE1 BEND7 NFE2L3 PRSS12 EFNB3 HTATIP2 ZNF888 ADAM11 NETO2 AGPAT3 FREM2 TNFRSF12A GASK1A SMAGP ETS1 MRPS6 RARRES2 ZSCAN18 TENM4 UBASH3B MARK1 ARHGEF26 CHSY3 DPF1 TBC1D16 KCTD19 HMGA1 GJA1 ITGA3 P3H2 ACSS1 TRIM47 TLCD3A MAJIN RFTN1 PHLDA2 CPNE2 RPUSD1 MXRA5 CAVIN3 STX3 ARMH4 MARCHF4 KCNJ2 ORC6 CASP7 ARHGDIA PEAR1 CAPN14 SLC15A4 EEF2KMT CPM RIMKLB TWIST1 KATNAL1 RHBDF1 NOMO3 PHLDA1 PLK1 SMOC2 NCK2 CCN1 RRAS SLC47A1 RPS6KA4 SIGLEC15 CDIP1 SMTNL2 UNC13D KLK10 ECE1 POLR1G ANKRD1 BRICD5 ITPRIP TEX15 CARMIL2 RELT DRAP1 FOSL1 NEDD8 ZNF880 ICAM2 PKMYT1 ZNF300 MEIOB RUNX1 PLCD3 EGFL7 FBLN7 PLEKHG4B OPTN SPMIP5 RIN1 PDZD4 PRSS23 MYO18B GINS2 ALDH3B1 SPNS2 IL27RA TBC1D4 ULK2 TMEM132A TK1 PPFIBP2 GFOD1 TNFAIP8 PRR5L TFRC NAGLU CENATAC TRABD2A UPP1 RRAGD JUN APOC1 FNBP1 CCDC85B KLK11 NRGN OTULINL MEIS2 FADS3 RAG1 GGH STARD9 ZFYVE28 SHH SLCO3A1 TRNP1 SCN7A KHDRBS3 SLC14A2 PHLDA3 CCDC61 CYB5R2 TNIK AKAP12 MT2A ZNF488 ZNF320 LAMA3 SLC25A14 LRRC45 AMDHD2 SLC26A2 PODXL CENPX MICAL2 TPPP ISM1 DENND3 FZD8 VMA12 MDGA2 ZNF83 AHNAK HBQ1 SH3TC2 CERS1 PDGFB ATP6V0C EMP3 TYW2 FGFR1 DENND2B RAB3IL1 KIAA1549L FXYD2 PARD6A DBNDD2 SPOCK1 FTH1 NUPR1 RASSF2 EFR3B FOXC2 CPNE7 PCDHGC3 NTAN1 PTK7 TELO2 NFKBIB NOS1 FUOM GRAMD1B ZNF93 XK THSD4 OSBPL1A CLMB TBC1D2 ALCAM SHISA9 MXRA7 CAPN5 PRNP LY6K SMOX BCAR3 ARHGAP17 ALDH1A3 CRACD CHN1 GATA4 DUSP14 SLC2A1 SERINC5 SEPTIN9 SLC12A4

Column: mmc4.xlsx-Table_S3_Up-regulated_genes_up-Unnamed_8
Genes (414): PRNP LOXL2 SYCP2 PHOSPHO2-KLHL23 CDCA5 ARHGDIA SLC25A14 BCKDK LRRN4 EHD2 MARCHF4 SPMIP5 FXYD2 CXCL14 SLC15A4 ARRB1 SLC26A2 HACD1 GALNS PCDHGC3 SCN7A ARHGAP32 CYB5R2 B4GALT5 DLX1 SNX25 BRICD5 FNBP1 DDB2 CERS4 ZNF320 CATSPER1 RRAGD LGALS3BP TNC TFRC TPPP HSPH1 PKD1L2 KCNK3 CAVIN3 SLC2A1 CDIP1 SHANK3 APOC1 GJB3 ZNF488 PODXL PEAR1 DAPK1 CHSY3 MDGA2 RORA LAMA3 SLCO3A1 DCBLD2 MND1 PARD6A FADS3 KLF6 COL4A4 PLAU MICAL2 EMP3 ERLN ZNF300 MEIOB TRABD2A FUOM CPM ISCA2 RRAS2 NOMO3 C12orf56 CADM1 NID2 C11orf68 CCNE1 LIMS2 ETS1 AGPAT3 AFAP1L1 RRAS IL27RA PAPSS2 PDE3B GRAMD1B SIGLEC15 DPF1 AMDHD2 TRIM47 DGKH FBLN7 TK1 EOGT FOXL1 TYRO3 ZNF888 RAB31 KIF26B STARD9 TNIK DUSP14 ITPRIP BCAS4 PNMA2 ANTXR2 GDF11 B3GLCT DENND3 SHISA9 RAB3IL1 CCDC85B GLRB LHFPL6 TMEM54 ECE1 COL4A3 ZNF83 PACS1 KCNJ2 BNC2 AFAP1L2 ITGA3 PRSS12 SLC5A3 NAGLU SMOC2 KHDRBS3 BEND7 ZNRD2 UPP1 RHBDF1 ASPNAT FSCN1 NGFR MYO18B ALDH1A3 SLC14A2 MPHOSPH6 ARHGAP31 THBS1 TLL2 TWIST1 ACSS1 AHNAK2 CERS1 SLC47A1 IGFBP2 POLA2 ARHGAP17 LRRC45 FGF12 TLCD3A PLCD3 ITGB3 CASP7 ZNF93 ADORA2B AXL ODAD2 RPS6KA4 ENTREP2 ZNF528 TBC1D4 PPFIBP2 OTULINL PTK7 UNC13D OSBPL1A ZNF69 GFOD1 DRAP1 THSD4 ARHGEF26 FSTL1 FOXC2 HTATIP2 INPP1 PKMYT1 HMGA1 CSF1 CENATAC CHST6 CAMK4 CARMIL2 MYH3 STX3 ADAM11 GPC3 PLAG1 SCARA3 ROBO3 CSF2RA PCDH9 RIMKLB TNFRSF12A PMP22 ZSCAN18 PRR5L EML1 RAB3B MARK1 COL12A1 SPOCK1 SHQ1 CD22 ANXA3 KLK11 MEIS2 NFKBIB BDNF ALDH3B1 XK RFTN1 CALD1 SPNS2 TUBA1A P3H2 MYLK IGF2BP2 VILL KIAA1549L GATD1 RAG1 B4GALNT3 GREB1 GPRC5B SERTAD2 POLR1G DDIAS FAM167A ALDH5A1 PCOLCE2 JUN TENM4 MAJIN TAGLN FHOD3 DLX5 FREM2 FAM184A MAPKAPK3 CAPN5 PADI1 MXRA5 PGBD5 PDGFB PDZD4 ATP6V0C NETO2 PLEKHG4B TM4SF4 GRK3 TNFAIP8 PREX2 KCTD19 GNB4 CHN1 PADI3 ULK2 EGFL7 EFNB3 MXRA7 GJC1 TLN2 ZNF816 EFR3B SERINC5 TMEM223 FAM81A TELO2 FANCA NTAN1 TMOD1 PLAUR CD9 ANKRD1 PAQR4 AJAP1 FXYD6 TBC1D2 FZD4 KATNB1 CAPN14 LTBP1 ANO5 SH3PXD2A CPNE7 HSPA2 MTFR2 ZNF880 FEN1 GINS2 GGH RELT RARRES2 SMTNL2 SH2D5 FZD8 FAM111B FBLN1 MRPS6 RELN SVIL TMEM132A AK7 CPNE2 ABLIM3 TUBB2A TUNAR AKAP12 CSRP2 UBASH3B COG8 LRRC8C ZFYVE28 SH3TC2 KLHL23 LY6K PRSS23 DHRS2 CLMB COTL1 ICAM2 FGFR1 NEDD8 ZNF234 CABP1 CCDC61 SERPINE1 SIRPB1 NUPR1 KLK10 CRACD TMEM178B ALCAM SMAGP PGF OPTN ATP10A PHLDA3 SLC16A3 RPUSD1 NME4 PPM1L GJA1 FTH1 ZNF853 NRGN TEDC2 EFNB2 GATA4 MPDU1 PHLDA2 RASSF2 RTN4R CD44 LDLRAD3 KCNMA1 FANCF EHHADH KATNAL1 SEPTIN9 PLEK2 APBB1 CCN1 SHH GLDC CENPX FOSL1 EEF2KMT NCK2 PLK1 FLNC DBNDD2 GASK1A SPATA33 PRDM11 NPTXR AHNAK GALNT12 SLC12A4 SMOX PHLDA1 EPHB2 ABTB2 RIN1 NTHL1 NFE2L3 TBC1D16 ZNF114 BCAR3 MT2A RUNX1 ZNF385D RELL1 NRG1 ARMH4 TEX15 FMNL1 LRRK1 HBQ1 VMA12 ISM1 SHPK MAMLD1 FHL1 TRNP1 TYW2 ORC6 TGFB1I1 DENND2B NOS1

Column: mmc5.xlsx-Table_S4_Down-regulated_genes-Unnamed_1
Genes (410): PRSS35 ZBTB18 EN2 ANXA9 KLHL20 TJP3 TINAG THEMIS2 LCA5 OVOL1 CFAP221 TNR KLHDC7B PXK TMEM169 CLDN18 EPS8L1 POGZ LAMTOR2 IPCEF1 H2AC25 FAM78B CYS1 ATG4A XIAP POLB GRAMD2B HLA-DMB PLEKHB1 HERC6 PRRG2 TRDN CD160 KDM5B HOXD4 FAM117B DUSP16 PRR15L LYST CLDN4 INHBE ZNF124 ATOSA TGS1 SUSD4 ADGRB1 UHMK1 EHF HOXD3 EXPH5 GPR155 IL17RE CASP9 ID4 PPP1R1B BSN MN1 PTGS1 NKAIN4 CNPY2 NAV1 BST2 PCDH12 TLR5 MUC20 EPHX1 CYP1B1 CGN BICDL1 BTG1 RAB11FIP4 CCN3 DISC1 SHISA3 PCDHB8 SEMA4A INSIG1 RAB29 ERBB3 ZBTB22 KIFAP3 RPS27 CTSK SEMA6B INAVA TFB2M DOK6 LIX1 FBXO25 NMNAT3 IL3RA CNIH3 IGFBP3 SESTD1 GOLT1A IFNLR1 ETFRF1 TNFRSF19 RGS14 RASSF9 ZNF670 AOC2 TMC4 TRPV4 SCIN SF3B6 ANKRD24 EYA4 SPP1 LRP1B ID2 COL7A1 GAS1 SYNPO DENND1B COL5A2 KDF1 SCNN1A JUNB BAIAP3 PRR36 HOXC4 MAML3 RORC TBC1D10C NIBAN1 HIVEP2 SH3YL1 NME7 OVGP1 SYK ENOX2 CYP4V2 LYPLAL1 NOS1AP CCNG2 TRMT10A LAMB3 AMBP H2AC6 CPVL ZNF467 WSCD2 GALNT3 USE1 ALDH3A1 CADM2 F2RL1 SPINT1 NFIB ABCA4 PNPLA7 NRIP1 P2RX5 APOL2 NR4A2 KDM6B BTNL9 GJB1 SOD3 TSPAN1 CCNA1 NRP1 PGBD2 NUDT17 HES2 STRA6 SRGAP3 DACH2 MCOLN2 ADGRL1 TMT1A FGD3 FUT1 NXPH4 CLIC3 TNS4 GDA THSD7B ACSS2 TSPAN12 PATJ EDA2R NALCN RSPH1 SCNN1D SLC12A8 VAV3 JTB FAM78A BACH2 RPRD2 B3GNT8 PDE5A PDE9A PRRT1 MXRA8 KLF11 TFPI2 IL1R1 TRIM55 TMPRSS4 SAMD5 THRB LPIN1 MR1 ENDOU UGT1A6 H2AC20 CA14 CDC42BPA PIP5KL1 CCDC80 TOR1AIP2 LRATD2 MEF2D ZC3H12B LRRC19 DUSP28 IRF6 CDH1 ZNF711 TUFT1 ESPN NHSL2 FOS PBX1 ZBTB7B KCNV1 TFPI IQUB FAM110C CFAP53 ACMSD MVB12B IFI6 VPS37D EGR1 TLE6 H2BC21 DYRK3 RCAN3 THBS3 PRAG1 ST14 MEX3A RRM2 C1orf116 TENM1 RAB17 MAOB TMEM252 LIMCH1 ASPHD2 SEMA6C XKR8 STX18 FAM107B FRK PRODH2 EPHA1 CYP26B1 UNC13A NOL10 DOP1A THAP1 CDKN2B GPD1 YOD1 GABRD PTPN14 ALDH2 PELI2 FCGBP BLNK PDK4 ANP32E BCL2 DDIT4 MDM4 RNF187 LIFR PGPEP1 ELF3 RO60 COL9A3 REEP6 LONRF2 EDAR TC2N H2BC18 CDCP1 KIF21B IER3 CAPN13 AJM1 PDZK1 IL20RB NR4A1 NR3C2 ZBTB37 RABGAP1L IRF2BP2 MEX3B BMPR1B ADCY5 SPRTN PBXIP1 ENTPD2 PGCKA1 PTAFR RPS6KC1 PRKCA TOMM40L GLI1 PIK3IP1 BEST1 SIPA1L2 TMC6 NQO2 PIK3C2B MGST3 SLC22A23 SOX17 ZNF669 ZBTB41 ZNF546 RIMKLA TOMM20 RFX5 SERPINA6 APOL1 ZNF169 ODR4 TSEN15 ATP1B1 ITGA2 PIK3R1 C1orf54 PRRG4 OAZ3 SORBS2 DKK1 CAPN8 GATAD2B PAQR6 IL1R2 IFITM2 KIAA0040 LGR5 MAOA SMIM14 TNXB HS6ST1 PKDCC UGT1A1 ATP8A2 FBXO44 ATP8B2 ZNF862 RGS5 LRP1 MARVELD2 CYP2B6 AVPR1B ANK3 TNFRSF11B ARID4B DNMT3A CA12 BAHCC1 GHR LURAP1L TRIB2 LBR MRPL24 KRT13 ECM1 ACOX2 SLC5A9 APOM FNDC10 PNRC1 RHEX NEDD9 LAPTM4A TCP11L2 F11R ISLR SMIM10L2A CFH HSH2D MUC1 FBXO2 WDR72 DOC2B SLC37A1 AKNA SLPI SLC6A8 CPLX1 C1orf210 MAPK13 C1orf226 UBQLN4 BSPRY SAMD11 GNG11 C12orf57 PRKAR2A

Column: mmc5.xlsx-Table_S4_Down-regulated_genes-Unnamed_8
Genes (411): CNIH3 FBXO25 DENND1B TNS4 TC2N NALCN NMNAT3 COL7A1 EYA4 TOR1AIP2 IL3RA LIFR SEMA4A ZBTB7B DOK6 ABCA4 PCDHB8 AOC2 ZNF862 LCA5 MAOB SLC5A9 FAM117B SRGAP3 HES2 ARID4B GOLT1A PIP5KL1 MAOA LYST PRSS35 B3GNT8 PIK3IP1 GABRD VAV3 F2RL1 PGBD2 AVPR1B WSCD2 UGT1A6 KDF1 SERPINA6 BAHCC1 CYS1 EPHX1 OVOL1 LAMTOR2 SYNPO EPS8L1 TMEM169 ECM1 ERBB3 LYPLAL1 SH3YL1 RASSF9 TFB2M FOS FNDC10 GPD1 CLIC3 PGPEP1 DNMT3A PBXIP1 KCNV1 PXK ZNF670 GDA BSPRY PIK3R1 AKNA FBXO44 SOX17 ASPHD2 NR4A2 CCN3 BMPR1B SIPA1L2 IPCEF1 RRM2 HIVEP2 TMT1A NXPH4 RPS6KC1 POGZ KLHDC7B ELF3 NFIB KDM6B CYP2B6 LPIN1 NOL10 KRT13 TLR5 CASP9 INAVA RFX5 H2BC18 H2AC25 IER3 CAPN8 YOD1 CPLX1 BST2 CYP4V2 H2AC20 NEDD9 KLF11 BICDL1 ENTPD2 LRP1 PKDCC NR3C2 TMC6 RORC NOS1AP CDKN2B SOD3 ZNF124 ZC3H12B EPHA1 RPS27 ANK3 PELI2 CPVL MGST3 ADGRL1 TMC4 ZNF169 WDR72 XIAP CAPN13 PNRC1 REEP6 MEX3B PNPLA7 GHR SPINT1 TBC1D10C THAP1 ENOX2 LBR SCNN1D DISC1 AMBP STX18 FCGBP INHBE GNG11 IL17RE MUC20 SLC6A8 STRA6 TRIM55 MAPK13 PCDH12 C1orf226 CDCP1 SHISA3 CCNG2 THBS3 OVGP1 MAML3 GAS1 CDH1 KIFAP3 BLNK NR4A1 PDK4 MN1 GPR155 SAMD5 CDC42BPA DUSP28 IGFBP3 NUDT17 BEST1 ITGA2 TJP3 OAZ3 SPRTN GATAD2B NKAIN4 LGR5 TOMM20 CTSK SYK JTB TNXB BACH2 APOM ACOX2 COL5A2 ALDH3A1 BSN SAMD11 ID2 FAM110C TRIB2 ALDH2 PRODH2 THSD7B PTGS1 NQO2 BTG1 IQUB LRATD2 FUT1 SLC22A23 TSPAN12 UGT1A1 ANKRD24 HLA-DMB USE1 MDM4 CCDC80 IL1R1 UHMK1 LAMB3 APOL2 ZNF711 HOXD4 PDZK1 DKK1 ATOSA TINAG TNFRSF11B IL1R2 CA14 TLE6 TGS1 MARVELD2 GJB1 IRF2BP2 PRR36 RAB29 EN2 PDE9A P2RX5 THEMIS2 TRMT10A THRB HOXD3 ZNF467 ADCY5 ST14 ISLR PTPN14 RNF187 HERC6 RABGAP1L PRKCA GLI1 CADM2 H2AC6 MEX3A TRPV4 SLPI APOL1 PLEKHB1 DOC2B TMPRSS4 JUNB MUC1 INSIG1 C1orf116 LURAP1L PBX1 MR1 ACSS2 HS6ST1 ZNF546 ENDOU SEMA6C MVB12B H2BC21 PRAG1 MEF2D PRRT1 ANP32E NHSL2 FBXO2 SCIN CFAP221 ERICH2 ZBTB37 PRKAR2A EHF FAM78B BAIAP3 SLC12A8 VPS37D FRK CFAP53 CGN CCNA1 SESTD1 PATJ ETFRF1 LIMCH1 TNFRSF19 C1orf210 ZBTB22 IRF6 F11R ATP1B1 EGR1 ZBTB41 KIAA0040 TENM1 PRRG2 NRP1 PDE5A NAV1 RIMKLA TSEN15 NIBAN1 FGD3 ZBTB18 SPP1 CLDN4 TSPAN1 POLB LRP1B PGCKA1 EDAR CD160 EXPH5 FAM107B PAQR6 RPRD2 HSH2D RAB11FIP4 DYRK3 RSPH1 C12orf57 CYP1B1 ATP8A2 CLDN18 GRAMD2B MXRA8 NRIP1 RAB17 RCAN3 CNPY2 HOXC4 XKR8 CA12 SCNN1A TOMM40L MRPL24 MCOLN2 RO60 PRR15L TMEM252 ACMSD GALNT3 PRRG4 DACH2 PTAFR TUFT1 TNR ATG4A SEMA6B LAPTM4A C1orf54 TFPI2 DOP1A RGS14 KDM5B IL20RB ZNF669 UNC13A SMIM14 IFNLR1 COL9A3 UBQLN4 CYP26B1 SF3B6 IFITM2 RHEX SUSD4 ESPN ADGRB1 DUSP16 ANXA9 RGS5 SMIM10L2A KIF21B SLC37A1 FAM78A AJM1 DDIT4 ATP8B2 LIX1 BCL2 CFH KLHL20 TCP11L2 TRDN SORBS2 BTNL9 PPP1R1B NME7 EDA2R LRRC19 IFI6 TFPI ID4 PIK3C2B ODR4 LONRF2

Column: mmc6.xlsx-Table_S5_Up-regulated_genes_up-Unnamed_1
Genes (300): PRRT3 ARMC12 TSHZ1 PCSK1N BMPR1B PELI2 PLD6 GPNMB RELL2 CELSR3 NR3C1 FSTL1 GREB1 GPR137B INHBE IGFBP2 SMIM14 KCNJ4 RNF157 ZNF853 EDN2 FBXO32 IL17RE BNIP3 IFIT3 PDGFB CCDC80 CEBPG C14orf132 KIAA1549 MYOM2 CACNA1G DDIT4 ENO2 WNT5A SSC4D SLC30A4 SLC6A8 FXYD6 GDF15 FAM20C DDIT3 SLC9A2 GLIS2 C7orf78 SRCIN1 MKX NPAS1 OTUD1 PFKFB4 PRRG4 DZIP1 TCP11L2 P2RX4 SHISA2 RIMKLB SERPINE1 CCDC71L ISM2 THG1L PTPRB TENM4 ATP8A2 LTBP1 MAP2 ADAM23 CEACAM19 KLF9 MT1X YPEL2 DCHS2 SHANK3 ALDH1A1 NR0B1 MROH8 GAS1 SLC9A3 SLC2A1 CLCNKB BLNK SCN8A CHRD BCL6 WNT3 SH3PXD2A ARNT2 DHRS7 IFI6 SMOX FBXO2 SHC3 MCF2L2 EEF1A2 NXPH4 PURG KLHL24 PAPSS2 KLHL30 VEGFA ASS1 NYNRIN SMAD9 SLC7A11 MDGA2 SERPINE2 ADM2 LIMS2 JAK3 PTGER3 SIM2 ZC3H6 ATP8B2 THBS1 CASKIN1 MXD1 PREX2 SLC38A3 CREBRF BEX2 UBTD1 POU6F1 DNAJB9 TMEM86A MAPK8IP1 ORAI3 NIBAN1 MAPT PTCH1 NKAIN4 UGCG ADM BTG1 ICAM1 LDAF1 ZNF425 OLFM2 IQCN GYG2 CCDC136 FAM171A2 KLF7 CLIP2 SIX5 CDC42EP5 NR1D1 HMCN1 PLA1A NDRG1 GIPR TNS1 FAM131C PTK7 EFNB3 CACNA2D2 EHD3 PAQR7 MBNL2 SPEG CDIP1 RYBP OPTN F8 PROSER2 CKB MATN2 CHFR VPS37D BOC GNAI1 NXPH3 CPNE2 ZNF516 ITGB2 ST3GAL4 CDC42EP3 ITGB3 COL6A1 TTLL6 HSPA6 SRRM3 ZNF585A ASPHD2 CCDC40 GRK3 HES2 ZNF396 NYAP1 CLMN LARP6 FRMD3 PNPLA7 NATD1 SMTNL2 HES6 NPR1 STC2 TMC4 GRIP1 CLGN TTYH2 MAMDC2 BACH2 NEO1 TRIB3 PNMA2 TCF7L1 EPPK1 AURKC BEND7 PAPPA2 TP53INP1 KLHDC7B SLC22A17 PRX CAPS TOX HMOX1 ZNF517 ZFPM2 KLF4 SOWAHB NFIL3 RORA ANGPTL4 ZNF385C KNDC1 ZNF467 PLXNB3 GADD45G KCNN1 LRFN1 LRP1 PCDHA6 ASAP3 FAM171B RTN4RL2 PLAT TFEB ADGRB2 NGFR EPHA7 EPHB2 FHL1 DHRS2 FOXP2 CCDC69 SESN3 RRAGD BEST1 ZNF561 FBLIM1 CDKL5 BMF SLC29A4 DOCK11 SULT1A2 STK32A SPIRE1 SHISA9 FBLN7 TBC1D16 TLE6 FNBP1 EFHD1 NTN4 NID2 PALM3 PYGO1 MPP7 PARD6B CERS4 REPS2 DIPK1B DYSF PPP1R1A SERPINF2 TLCD2 RFTN1 SLC6A13 ZNF581 SYNGR3 BBC3 GLI1 ZNF277 GDF11 MAPK8IP2 CDKN1A DHRS13 LIMCH1 RHOBTB3 PNRC1 PRRG1 DLX4 CACNB4 PPARGC1A SIX3 NUPR1 RIPOR3 RAB6B COLEC11

Column: mmc6.xlsx-Table_S5_Up-regulated_genes_up-Unnamed_8
Genes (299): RYBP SLC22A17 OPTN PNMA2 SCN8A EFNB3 PTGER3 CELSR3 PLXNB3 CREBRF KLF4 BEX2 SESN3 SLC9A3 FXYD6 NPAS1 SMTNL2 IGFBP2 ASS1 SLC7A11 SMIM14 FAM131C MATN2 TCP11L2 ZNF517 CERS4 TNS1 ZC3H6 TSHZ1 PAPPA2 HSPA6 KLHL30 GLIS2 ARMC12 STK32A GPNMB ZNF516 MXD1 PURG RORA SULT1A2 RTN4RL2 SERPINF2 JAK3 CCDC136 CACNA1G CCDC71L CEACAM19 PALM3 ALDH1A1 CHRD ATP8B2 NDRG1 NR3C1 PDGFB IFI6 IL17RE PFKFB4 EFHD1 PCDHA6 KLF9 CCDC69 ANGPTL4 LDAF1 TMC4 GPR137B DDIT4 MKX SLC2A1 SPIRE1 NTN4 SRCIN1 MBNL2 PTK7 FBXO2 DHRS7 PCSK1N KNDC1 GIPR P2RX4 SPEG CAPS ADGRB2 DNAJB9 GRK3 BLNK DIPK1B ENO2 WNT3 CASKIN1 KCNJ4 PRRG1 PRX GLI1 VPS37D DHRS13 FAM20C RIPOR3 ZNF853 SERPINE2 LIMCH1 CDC42EP3 CLIP2 MYOM2 HMOX1 KLHL24 ADM PELI2 FSTL1 BOC FAM171B DLX4 GYG2 TTYH2 MAMDC2 ZNF385C NIBAN1 GRIP1 FBXO32 PPARGC1A CACNA2D2 YPEL2 CDC42EP5 NR1D1 TLE6 DHRS2 ITGB3 OTUD1 EPHB2 ISM2 NXPH4 DOCK11 NFIL3 FNBP1 TP53INP1 SERPINE1 ZNF467 ADM2 PPP1R1A BMPR1B ADAM23 HES6 BBC3 CDKN1A CKB NYAP1 SIX3 EPPK1 BEND7 GAS1 PNPLA7 SMOX NID2 BEST1 PAPSS2 ASAP3 NR0B1 ST3GAL4 LARP6 DDIT3 STC2 ARNT2 SSC4D ZNF561 DZIP1 RIMKLB CACNB4 SIM2 WNT5A RHOBTB3 SLC6A13 PAQR7 CPNE2 SLC38A3 THBS1 TFEB HES2 DCHS2 HMCN1 F8 TMEM86A CCDC40 DYSF THG1L ATP8A2 SLC9A2 KIAA1549 IQCN LRFN1 PRRG4 MAPK8IP2 FBLIM1 MAPT TENM4 UBTD1 PNRC1 ZNF581 MPP7 CDIP1 EDN2 CHFR FOXP2 PLAT ASPHD2 KLHDC7B BACH2 CEBPG OLFM2 PROSER2 GREB1 SHANK3 ZNF425 ZNF277 MDGA2 NXPH3 LIMS2 BCL6 GDF15 MROH8 RRAGD SIX5 FHL1 CLCNKB CLMN PLA1A MT1X BTG1 KCNN1 UGCG KLF7 SLC29A4 SH3PXD2A IFIT3 FAM171A2 COL6A1 EHD3 EPHA7 SHISA9 GDF11 MCF2L2 FBLN7 RAB6B SMAD9 GNAI1 POU6F1 PLD6 NUPR1 BNIP3 SLC30A4 MAPK8IP1 ORAI3 GADD45G REPS2 TBC1D16 TOX TCF7L1 NYNRIN CCDC80 SOWAHB PARD6B NATD1 SLC6A8 LRP1 NEO1 SHISA2 TRIB3 NPR1 PTCH1 ZFPM2 ITGB2 COLEC11 EEF1A2 SYNGR3 FRMD3 INHBE C14orf132 MAP2 PYGO1 VEGFA SRRM3 ICAM1 NGFR ZNF585A AURKC PREX2 CLGN TTLL6 NKAIN4 RFTN1 SHC3 RELL2 RNF157 PRRT3 TLCD2 BMF ZNF396 PTPRB CDKL5 LTBP1

Column: mmc7.xlsx-Table_S6_Down-regulated_genes-Unnamed_1
Genes (117): RGS16 EHF SLC7A5 GJA1 BTBD16 APOL1 CACNA1D FANCA SMIM47 CFH SPIDR UHRF1 AFAP1L2 PRICKLE2 ALDH3A1 MALL LYPLAL1 BAHCC1 SIRPA SKP2 ADCY5 FOXL1 GPATCH4 CDC6 FEN1 PLA2G4A MCM8 MYO10 ZYG11A DNAH6 S100A2 ABCB10 SLC37A1 LXN DPYD NFIB FIGNL1 TNC MCM4 PIEZO1 RRM2 CLSPN ST6GAL2 NDUFAF5 PHGDH GINS1 ABCC3 MPHOSPH6 OAS3 NASP DNAH9 HSPA8 SLC5A9 ADORA1 FBN1 ADGRB1 LMNA SLC46A3 TIPIN DRC4 FIRRM CCNE2 CDC25A WDR77 PCNA CDCP1 CPNE7 ACTL8 PUDP VCAN MCM5 URB2 LAMC2 RHEX CTPS1 DIMT1 SGK1 AJAP1 SYT13 ANK1 SCEL INSIG1 PHLDA2 LDLR SF3B4 EOGT TRABD2B BRI3BP LRRN4 ID3 EIF2B3 GINS3 ACP4 POLE2 ST14 GNB4 ECHDC2 EXO1 TTF2 KCNJ2 MCM6 COL12A1 STC1 CLU MARCKSL1 LRP8 CDC7 ITGB3BP HSP90AA1 GINS2 CHAC2 MFSD2A DARS2 FOXA2 YJEFN3 RUSC1 ACAT2

Column: mmc7.xlsx-Table_S6_Down-regulated_genes-Unnamed_8
Genes (116): S100A2 SCEL PLA2G4A PRICKLE2 SLC5A9 GNB4 SKP2 UHRF1 FIGNL1 EIF2B3 SLC46A3 TTF2 PHGDH MCM6 LYPLAL1 ABCB10 MCM8 LDLR GJA1 PIEZO1 WDR77 ADGRB1 MPHOSPH6 BTBD16 CLSPN CDC25A POLE2 ST6GAL2 DNAH9 ADCY5 FOXA2 EXO1 LRP8 AFAP1L2 KCNJ2 FIRRM ECHDC2 MCM5 LMNA MFSD2A CHAC2 NFIB CDC7 DNAH6 FEN1 TIPIN INSIG1 DARS2 CACNA1D AJAP1 MARCKSL1 ITGB3BP ST14 DIMT1 CFH ADORA1 LRRN4 SF3B4 OAS3 SLC37A1 PCNA RHEX ACP4 ACTL8 HSP90AA1 RUSC1 ID3 DPYD ABCC3 CCNE2 YJEFN3 SGK1 DRC4 CPNE7 MYO10 GINS3 GPATCH4 TNC FOXL1 APOL1 TRABD2B EOGT MCM4 ZYG11A SLC7A5 SIRPA CDC6 RRM2 SYT13 NDUFAF5 RGS16 SPIDR CLU VCAN BAHCC1 ACAT2 GINS1 FANCA FBN1 GINS2 COL12A1 LXN BRI3BP PHLDA2 STC1 MALL ALDH3A1 CTPS1 CDCP1 ANK1 URB2 PUDP LAMC2 EHF HSPA8 NASP
